Gene lists read by software from the paper's tables and supplementary files (Rummagene). Names were converted to human gene symbols, whatever the organism studied; row order is not kept.

Genes (7): BAP1, KDM5C, PBRM1, PTEN, SETD2, TP53, VHL
Column: v1.xml-Table_3-Gene

Paper: PMC5984188
